Paper: PMC11893970
Source: Rummagene, which extracts columns of genes from supplementary tables. Genes are given as human symbols even where the study used another organism, and not in the table's order.

Column: 12672_2025_2024_MOESM15_ESM.xlsx-Marker_table-gene
Genes (2291): MACF1, GIMAP4, PRAP1, DAD1, EPC1, CPVL, NDUFA11, IER3, CD2, ETV4, ETS1, CCT8, IL2RA, GIPC2, RBL1, ANKRD37, MCF2L, CHAF1A, YPEL5, S100A9, KLF12, QKI, CD28, ZBTB20, YBX1, CDK1, SPRY1, POF1B, DCP2, H2AC20, OTUD6B, MLEC, SIGLEC6, AOAH, RAB31, EPS8L3, CSF2RB, RAB1A, ITGB1, CAVIN2, REEP5, GZMM, BMP4, CTNNA1, DGKA, FAM3D, MORF4L2, HSPG2, SSBP2, EDEM1, KRT8, CAPG, RPL36, NEIL1, HOOK2, TMSB10, FLNA, EVPL, DYNC1H1, LIMS1, FCRLA, VPREB3, TCF4, GNLY, MIF, RALA, IKBIP, PLD3, APBB2, ILF2, NR3C1, CHD2, GLUL, QTRT1, ERGIC3, TOP1, ABHD2, TNFAIP3, DYNLL1, TMX4, CD74, RB1CC1, MEF2C, IL17RA, TUBA1B, TMPO, SMS, RAB10, IKZF2, CD79B, PDCL, NIBAN1, IPO5, JMJD1C, COG3, AARS1, TACC3, RGS2, CD27, BCL7A, POLR2A, ATP10D, PRAM1, TKT, MTDH, GNAQ, HACD3, IRF4, NFIA, PTPN4, ACSL1, CSF3R, TENT5A, LST1, MT-ND5, CD86, LMAN2, SPAG5, SSRP1, ALG2, WDFY2, SMCHD1, ARF4, SLC38A2, CLDN7, TSC22D3, ACSL4, ACER3, TCF7L2, HLA-DRB1, CANX, CASP1, CXCL16, SEC23B, MGAT2, AGPS, CSF1, NINJ1, B3GNT5, HYOU1, LRBA, BEX4, RPLP1, NPM1, SLC25A5, HNRNPF, GAPDH, SPRY2, PRKDC, CNRIP1, CLEC4A, FREM1, NCOA3, ALDH1A1, CFLAR, INTS8, BICDL2, NHSL3, S100A6, MT-CO3, SQOR, HLA-DRB4, NAA38, NFAT5, GNG2, STXBP2, CYBA, TMEM59, RCN1, HSH2D, EVL, CLCN3, VAMP8, RTN4, MBD4, SIRPA, HIF1A, ALAS1, TTF2, KLF4, TRIM31, TUBG1, SPCS3, ITSN2, ANKRD44, SLC25A3, RUNX3, ATAT1, HSPA1A, RENBP, RIC3, PLA2G7, RAB30, GADD45B, PRRC2C, SUPT4H1, ZC3H13, TIMP2, ITGAV, C21orf58, EPCAM, HSD17B8, JSRP1, TBC1D4, TMEM39A, COX5A, PRR15L, TCL1A, FAS, DSTN, RCSD1, GZMB, TMBIM6, H2AC11, KMT2E, FOXO3, ARGLU1, RPL38, FUT8, HSPA8, STARD13, IFRD1, THEMIS, DLGAP5, CCL4, GNAI2, NUFIP2, SLC11A1, RPL19, SLC26A2, SEC13, DYNC2I2, TOM1, ARAP1, ANKRD12, MS4A1, RPS21, PTPRF, TMEM97, PAQR5, KMT2C, LACTB2, KCNA3, APLP2, LCK, ACTR3, GSTP1, HDLBP, FNDC3A, MATK, TNFRSF19, CLEC12A, DSCC1, SLA2, CKS1B, EEF1A1, ATP5MJ, HCK, CPPED1, SRSF11, BCL2A1, LAIR2, CTSS, RHBDD2, LILRB2, NIBAN3, THBS1, CYTH1, PLPP5, PLK1, MS4A7, HFE, TSPAN8, SGO1, NCAPH2, MCM6, CNIH1, TIMELESS, RPL36A, CENPU, GLG1, RPL32, ITM2A, CORO1B, RAE1, CARD16, S100A4, RFTN1, UBE2T, HMGB2, BLM, GPX2, ACTN1, KLRK1, IL6ST, DDIT4, SEC61A1, RORA, CD3D, DNAJB9, MCM4, GRSF1, ATP1B3, CD8B, IFI27, VOPP1, FXYD3, BATF, PILRA, ITK, RPL21, PARK7, PARP1, PDLIM1, SUCLA2, LMNB1, CDK5RAP3, TREM1, PTK2, GNL3, DUSP5, RNF19A, CNTRL, CD44, SEC24D, MFSD1, HBEGF, CENPH, PTPN7, SERPINB1, ERN2, TNIK, VSNL1, MT-CYB, VWA8, HLA-DMB, PSIP1, AREG, CHD7, NAALADL2, TMEM106C, ATF3, PCID2, CTSL, NAGK, PDK1, ENG, FERMT3, CD14, ARHGEF18, SARAF, MAN2B1, AHCY, CD59, OSBPL3, LAMTOR2, RAPGEF6, KNTC1, NDUFV1, RGS13, LAIR1, CCDC34, JAML, EGR1, MYL6, TET2, LSM5, OSBPL8, CEACAM6, RPN2, BIRC6, H2AC12, PAK1, TPP1, JCHAIN, ARID5B, HS2ST1, MYDGF, H2AX, PXK, TSC22D1, FOSL2, LRRFIP1, PRRC2B, ATP6V0D1, SERPINB6, ABRACL, PCLO, PREB, STMN1, SUB1, UQCRB, NET1, PPP1R16A, B2M, PKM, SEC24A, ATP2C2, SRRM2, TOR3A, SLPI, KLRB1, SLC17A9, ANAPC11, RALGPS2, HERPUD1, ITM2B, LEPROT, RAD51AP1, RAB37, MAST4, LEPROTL1, USP34, PAK2, RAB25, RPS27A, TMSB4X, GNG7, SIL1, SMC4, ZAP70, ATP6AP2, MYCBP2, RNASE6, RAB5C, PA2G4, SKA2, RNF144B, TXNDC15, PECAM1, TGFBR3, GNAS, TLN1, HLA-DRB5, GCA, CD7, TNFRSF1B, RAB20, PER1, CD79A, KDELR1, SSR4, CCNA2, CTSH, CUTA, IGF2BP2, CREB3L2, EMP3, CRELD2, STAP1, FOXP3, MXD3, BACH2, H3C4, CEP295, ZFHX3, CDKN2A, MDK, TCIRG1, NPC2, TXNDC17, SEMA4A, FCN1, LY86, MT-ND3, FUCA2, NACA, ARHGEF6, OXR1, TRAF1, FKBP4, ID1, LBR, AP2S1, RABAC1, CALML4, CFP, HELLS, NASP, CYSTM1, GOLGB1, NUP210, HMGN1, SERINC5, ZKSCAN1, SLC52A2, GABARAPL1, DPM3, ARHGAP6, VPS13A, FBXO34, WDR76, MYBL1, DAPK1, PICALM, JUNB, PRDX4, ENO1, DDX17, NDFIP1, KRT20, ENY2, SOX4, HMGN3, RNF43, PERP, CXADR, HDC, PLEC, HJURP, ATP2A3, CALM1, SMIM3, UQCC2, LRRC59, SDF2L1, VMP1, GGH, RPL34, CDX2, SMIM14, RFC4, MKI67, GSE1, SEC11A, NDUFV2, ATP5IF1, LGMN, CD96, OGG1, XCL1, SLC3A2, ARF5, MGAT4A, NFKBIA, TMEM258, PTPRE, MYD88, SKAP1, TNIP1, SNRNP200, UBC, ST14, NFKBIZ, ZC3HAV1, SRSF3, HOPX, TMED10, TMEM147, HSBP1, PFN1, NUCKS1, MT-CO2, ACADVL, HLA-DRB3, SERF2, FANCG, RNF130, MRRF, COX5B, HSPB1, DPP7, IL33R, PRSS3, PPIA, MAP7, FAM91A1, NCAPD3, RAC2, TRAM1, UBASH3B, RANBP1, RBM6, NDUFB1, GM2A, CCNB2, ATM, FCER1A, MYBL2, LY6E, TSPAN14, SCIMP, ATF4, AURKB, LILRA5, SP110, MS4A4A, PARP15, PLGRKT, CPA6, NUDT21, PARP8, PPT1, NHLRC3, BIRC5, CD81, RPS9, POLD4, CLDN3, RPS8, GUSB, CBR1, TPM1, IDH2, CPA3, TPX2, PLXNC1, SIGLEC10, PROM1, SHROOM3, DUSP10, SLC39A5, RPS5, VASP, HSPA1B, PHLDA2, CMTM6, ATP1B1, CDH17, UPP1, FERMT1, TMPRSS2, ARPC1B, SP100, JAK3, FYN, MDH1, EWSR1, PFDN5, NCAPH, CHPF, SLA, HPGD, PLEKHF1, SLC1A4, CEACAM5, SORL1, UCP2, BRCA1, NAP1L1, MICALL2, CD52, NAMPT, PVRIG, CENPE, CHMP4B, H3C2, CDC42EP3, LSP1, PANK2, LY9, HNMT, ABCC3, BIRC3, MARCKS, VCP, MT-ND1, CIMAP1B, TMC8, SUPT16H, SMIM1, BUB1, CD1D, RELT, BTG3, AGR2, POLQ, GOLIM4, SNRNP25, PBK, SLAMF1, NCAPD2, TCF12, RIPK2, CASP3, ITGAE, NHERF1, RASAL2, LYAR, ANP32E, GPX4, RSRP1, SH3BP2, MANF, TNFRSF1A, LAMTOR4, PELO, ARPC2, HAX1, GNG5, GPHN, PAX5, TMEM107, SNRNP70, OGA, NOSIP, DSG2, POU2F2, GALM, AKR1C3, PDIA5, ZNF385A, STK3, TPT1, BCL2L12, MYO1E, ASPH, DCAF12, IPCEF1, CLN6, ANXA2, RPS6, KDM2A, KIZ, STING1, SPIB, TPM4, PPP1R15B, H2AC6, DNAJC4, NOPCHAP1, CDKN3, MT-ND6, ACOX1, CENPM, LTB, LDHA, WIPI1, GNA15, IL2RG, STAP2, TMEM123, RAP1A, HNRNPM, APOBEC3G, DTL, BLNK, H1-3, CD46, PHF19, BAIAP2, CDHR5, TNFRSF13B, AKIRIN2, GDI2, RGS10, FEN1, WDR43, FNBP1L, TAP1, ERH, FLT3LG, GMPS, RPL13A, LAPTM5, PGK1, METTL9, SUMO2, S100A11, BNIP3L, PDIA3, EPPK1, KDELR2, RESF1, CST7, PLAC8, TP53INP1, LILRB1, LMO7, BST2, ORC6, CD300A, RFC3, FAM110A, USP48, H1-4, CD93, EFHD2, RPS13, ALDOA, CNPY2, CYBB, PSMD14, EBP, FOXP1, HID1, FNDC3B, SERTAD1, TYMS, PCLAF, ABCA1, TIGIT, MACROH2A1, ERC1, C3AR1, ARHGAP11A, RHOA, SEC62, TNFRSF4, GRAP2, RPA1, TPI1, CKAP5, H1-2, PGAM1, ARHGAP18, AKR1A1, CTSC, RAC1, SYNE2, ZBTB38, NUSAP1, PPDPF, CKLF, ZNF207, MT-ND4, SSR3, HS3ST1, CLEC7A, H2AJ, FCER1G, RPN1, SCNN1A, KDM6B, GFUS, TMEM54, SEC61G, IL21R, SRSF2, S100P, PSMB6, TUBB4B, CKS2, CFL1, CTSZ, SMARCA4, GTSE1, RPS11, PTTG1, FAM111A, LDLR, HPGDS, RPL39, KLF5, RPL5, IER3IP1, CPNE5, KLF13, PSME2, FBXL6, KCTD12, TJP2, LRPAP1, EZR, GUK1, PSME1, MTHFD2, TC2N, CDH1, SMC3, AXIN2, HM13, PYCR1, CLU, RPS23, RNPEP, USH1C, CD40, FANCI, IER2, ZNF292, POLR2L, TNFSF13, RHOC, BBLN, GLIPR2, TNFRSF17, GPR35, TUBB, SAR1B, VDAC1, CYRIA, MAFB, TIMP1, HEXB, MANEA, DNAJB4, CDC25B, MSH2, RNF128, SLC16A3, AGR3, ITGB3BP, FAT1, HMOX1, ADAT2, NR4A2, RNF149, FKBP2, CDK15, CD40LG, MGAT1, FCRL5, WARS1, CCND3, MAF, PEPD, GALC, GMNN, RAPGEF1, HSPH1, PRKACB, PLCG2, ARL4C, IFT57, RHOBTB3, ARL6IP1, CDK2, MUC20, LAMTOR1, DDX3X, C19orf38, TUBA1C, POMP, CYP3A5, TMEM154, CKAP2L, CALM2, PCK1, TENT5C, IFITM2, ANLN, RPS3, NUP214, ALG5, RHEX, RIPOR2, NDUFB11, ACOT7, DCXR, MPEG1, NRDC, SMG1, CCDC88A, ACAP1, BAX, SH3D19, CDCA7, TRAPPC9, APOE, PIK3IP1, RPL13, DSE, TK1, EREG, PAN3, ADGRE2, LGALS1, SIT1, CATSPER1, SOD1, FCGR2A, ICOS, C12orf57, CARHSP1, MYH14, HRH2, NCF1, SERINC2, EPRS1, ETS2, PHYKPL, GK, LTC4S, ARRB2, VPS36, MTSS1, SERINC3, PSMC3, PRKCH, HS6ST1, FAM76B, TNFSF13B, TAGLN2, TMEM45B, ATP1A1, RPL18A, PLIN2, MATN2, TMEM176B, DDC, CPEB4, HNRNPA2B1, UBE2D1, IRF8, PHGR1, SELENOS, TRAPPC5, IRF1, CTNNB1, NRM, CISD2, ANXA4, VAMP5, RAB33A, FAM3C, AAK1, COX8A, M6PR, ENPP2, EPHB2, COX6A1, P2RX1, BNIP5, KIF5B, PTTG1IP, SPCS1, PHTF2, MT-CO1, NEU1, GLRX, ENTPD6, SLC25A25, CLIC1, IMMP2L, FKBP5, SLC44A4, ARPC5, ARSA, LEF1, ECI2, TASL, IGSF6, COTL1, RBBP4, ISCU, RBPJ, PHPT1, RGS1, ASAH1, CDCA5, USO1, PDE4D, RBM26, CGN, TCF19, SLC7A1, KLRC2, MDM2, TPD52, DERL1, MRPS25, ATG3, YEATS4, SAT1, MCL1, AHR, SDF4, RPL6, HSD17B4, C5AR1, NSMCE1, KCNN3, S100A12, SPINT2, TMEM176A, DNAJC3, SPCS2, UGGT2, CFTR, SCO2, RASSF4, IARS1, TMEM205, PSMB9, PSMA4, CD63, KRTCAP3, HMOX2, TCEA1, TGOLN2, PRSS8, LRMDA, ERLEC1, SCD, SLC38A5, MNDA, DUSP2, GATA3, ATRAID, CREG1, NBEAL1, CDCA2, BTG1, FARP1, PCCA, RASEF, GAA, NONO, UBL5, MCTP1, CSTA, TMED2, HAT1, ATP6V0C, KIF4A, SYK, SEC63, SLC6A6, CCDC50, H2AZ1, CCL3, NUDT16, ALOX5AP, RASGRP4, LILRB4, MCUB, RHOB, UBE2C, SH2D2A, UBN2, GRN, SF3B1, RANBP2, PTPN6, C19orf33, TNFRSF14, CTNND1, LAD1, ADM, PSTPIP2, NCAPG, PGD, TMEM50A, LAPTM4A, DRAM2, CACYBP, MYO7B, SOD2, FDPS, PRF1, MND1, TBC1D16, SRP72, PRDM1, BRWD1, LGALS3BP, OSTF1, CENPN, COX17, POLA2, GORASP2, ERGIC2, PDE3B, RPL14, IFITM3, GBP2, CTNNBL1, CHDH, BAIAP2L1, HNRNPU, RABGAP1L, SELENOM, SEL1L3, SAMD12, ARHGAP5, RPL35A, DHX9, DMXL2, G3BP2, LILRA1, JUP, BACH1, FOS, CD5, GNS, TGFB1, ARID4B, ORMDL3, VPS13C, FOSB, ESCO2, AFDN, CLDND1, ASF1B, HSD17B12, CD160, GALNT2, GPX1, SPC25, CAPNS1, LPP, SHMT1, OGT, NQO1, PTGS1, S100A10, CST3, MS4A6A, CLIC4, ZBP1, RALY, JTB, DHRS7, GMFG, PLEKHB2, FANCD2, LDLRAD4, PSMB2, PSMA7, LIF, OS9, YWHAH, FAM177A1, HMMR, HSPE1, FCGRT, SEC11C, ATAD2, PIK3R1, AGTRAP, CCPG1, TAF15, UVRAG, TSPO, TOMM7, SRP54, NOP10, TELO2, DBI, ATF5, XCL2, MCTP2, FABP5, SRPRA, FANCA, PUM3, KIFC1, HOXB6, PBX1, PPIF, MT2A, MBNL2, MGST1, ZEB2, INSIG1, TECR, H2BC12, DDX39A, ZFP36L2, LSM4, RPL3, MAGED1, LMNA, TMIGD2, ECT2, ZDHHC9, NAIP, GPR65, RACGAP1, TOX, MUC5B, AQP3, KANK1, KIF23, SRGN, CD24, ATP6V1F, PEA15, QPCT, LAT2, KRTCAP2, CARMIL1, HMCES, LILRA6, SNX2, RPL24, ANKRD28, FYB1, DUSP4, SYNRG, CPSF6, MEI1, FTL, UFM1, IFNGR2, PHLDA1, CD83, EIF2AK4, IRAG2, PPP1R2, COPG1, PRC1, ANXA13, NSD1, H4C3, LMAN1, SLC38A1, SUPT20H, STAT4, EMP1, TRIM29, LSM3, RNF13, CALR, RPS12, ATP6V0B, PAXX, LYST, N4BP2L2, ST3GAL1, PCMTD1, SP140, HLA-DQB1, TXK, UBA7, LRATD2, MPP1, GZMK, SPIDR, HNRNPLL, PLAAT4, ARL6IP5, ABCB8, LGR5, BRCA2, KLHL6, ITGB1BP1, SLC43A2, JPH1, DDAH2, GATA1, CLEC2B, PPM1K, FLNB, NTRK1, SLC18A2, PROX1, CTLA4, SAT2, SOX9, SLC25A37, UBR5, EFNA1, KRT19, LRP6, ICA1, HP1BP3, TRAM2, NDUFS8, PTP4A2, GZMH, F11R, DERL3, NIPAL2, TMEM243, EMP2, RBX1, RPL35, GATA2, EIF2AK3, CD300E, DHFR, RAB11FIP1, VAT1, ITGB7, CEBPB, PRKAR1A, PDE7B, HLA-C, CD37, IQGAP1, HMGB1, ZMIZ1, SSR1, CSE1L, DPYD, TSEN54, PCBP1, KNL1, PARP4, GSN, HUWE1, RPS4X, BLK, CD99, GDF15, GIMAP6, CES2, TOP2A, KHDC4, MYO1F, S100A14, TMEM167A, MYO10, CHST12, LGALS8, B4GALT3, SLC38A10, ARHGAP24, TCF7, SAE1, ARPC3, UBA5, NSD2, HMGB3, RILPL2, MACC1, ZNF331, OSTC, SAMHD1, PLEKHA5, KLRD1, RNF213, MAPK6, HNRNPK, HSPD1, NUF2, BTK, DNAJB1, NME2, EMILIN2, FER, STOM, PDCD4, STX16, DUSP6, CBLB, RRBP1, CD8A, HAVCR2, KIR2DL4, SUGP2, TOR1AIP2, S100A8, EEF1D, ACTN4, PRDX6, ST6GALNAC4, RPA3, LYZ, CNST, CEMIP2, CUL4A, TXN, CBX3, EMB, SEPTIN6, CCND2, FIBP, TMEM208, BUB3, EML4, GINS2, SH3KBP1, ARL8B, ORAI2, IFT25, TSPAN3, PRDX1, GPRC5A, MDN1, CLSPN, GCNT3, ABI3, LCN2, AKAP1, ADAM28, CDHR1, PLOD3, H2AZ2, RAN, CORO1C, SNTB1, SPOCK2, TRIM2, TFRC, RPL9, BLVRB, DCK, IL22RA1, SNX10, PGM3, IL9R, PTGS2, GLA, ARHGAP32, KLRC3, DUSP1, SNRPE, PLSCR1, TPGS2, LCP2, BID, NUCB2, CEACAM1, RNASET2, HSPA5, FUT3, ATF7IP, TFF3, VIL1, KLRG1, RPS29, CD84, DNMT1, STK10, YWHAQ, CRYL1, SCARB2, DDOST, UGP2, IFNAR2, COMT, BLOC1S1, CALU, CD6, EIF3E, MYL12A, ADAM10, PLAUR, TIFA, PDGFA, RNH1, SEC14L1, TPM3, YWHAB, KIF11, MAD2L1, TFB1M, RBM47, FPR1, CALHM6, VSIR, PRKX, STK4, PLXNB2, PPA1, LYN, PAG1, H2AC21, FTH1, ELF3, NCF2, ARFGAP3, PTPRC, HSPA13, ITPRID2, MZT1, CIP2A, MAOB, ARHGEF28, DENND2D, STK17B, MS4A2, UAP1, IKZF1, ATP2B1, MUC12, MLXIPL, INPP5D, SNRPD3, FGR, AKNA, TUT4, KMT2A, SMYD3, ITGA4, JUND, IFITM1, ITGB2, RRP7A, HMGN2, SMOC2, CTTNBP2, SSR2, TMC4, CDC45, LIG1, ACP5, SURF4, MCOLN1, PMP22, CALM3, SYTL3, KIF15, TNFAIP2, FXYD5, SLAMF7, GAB1, SGO2, FASN, CD38, EPS8, RAD54L, SH3BGRL3, CD3G, EHF, MED29, ITGAM, CLPTM1L, RPL37, ALDH2, RAP1B, XPO4, CLK1, ICAM2, RBBP7, HLA-DMA, CLEC2D, ONECUT2, LMF2, TMED9, TYMP, BLTP1, CCNB1, WDR1, RPS26, IER5, TMPRSS4, SYVN1, MELK, TM9SF1, DDX24, PIP5K1B, BDH1, TLR2, CAPZA2, ARHGDIB, CAMK2N1, SQLE, H3C3, ARFGEF1, NCAPG2, GPR171, SELPLG, NAA16, DAAM1, EDEM3, PMAIP1, CITED2, STX7, PIM2, ANKRD10, ITGAX, SIGLEC8, MCM5, DOCK10, FNBP4, ABHD11, SELL, CTSD, APBB1IP, MARCHF3, PKP2, NDRG1, SDCBP, SLC45A3, SPTBN1, HCST, CHRNA7, ERBB3, IL2RB, COPE, ACTR2, IL10RA, TNRC6B, RRM1, ISOC2, MZB1, SMC1A, ARHGAP9, PIM1, GZMA, LRP4, ADRB2, SQSTM1, LRRC25, GOLGA4, HMGA1, CEBPD, DEPTOR, SERPINB9, RHPN2, PKMYT1, FUS, RPL29, FAM111B, RFC1, TAPBPL, CTSA, DNAJB11, MYL12B, CHMP4C, PABPC4, BHLHE40, DENND1B, ELL2, CDK6, ECH1, SFPQ, RPL39L, ERN1, ARLN, WAS, TOPBP1, SELENBP1, G0S2, CD22, PCNA, DNAJC9, SAMSN1, AIM2, VCAN, CCND1, IL1B, CD68, PELI1, FBXO5, PDLIM7, ABCC4, NCOA4, CDKN1A, C12orf75, HNRNPR, DDR1, GNPTAB, OBI1, SGK1, IFI30, RGS19, GSTO1, YIPF3, KIF20B, SEPTIN7, MX1, RAD21, CHMP1B, HNRNPH3, PDIA4, GPRIN3, SPI1, PATJ, SEC61B, CPM, GLCCI1, MARCHF1, MCM7, RPL12, HNRNPD, MYO15B, SORBS2, RHOG, ANXA5, UQCRC1, SDC4, RPS18, RBM39, ILF3, H1-5, CD82, HNRNPAB, AQP9, ATP6V1B2, MT-ATP8, EIF4EBP1, H2AC16, MT-ND4L, KIF2C, ITM2C, EZH2, CNOT6L, MAD2L2, THEMIS2, IGLL5, XPO1, TMA7, LMO4, AKAP9, JUN, H3C10, PBXIP1, UBE2A, SRP9, PRKD3, COX7C, CD151, INPP4B, CCNL1, ISG20, ASPM, CD3E, CAMK4, DST, AGPAT2, SMCO4, TPSD1, TM9SF2, LGALS4, RBM8A, GTF2I, ITGA1, RPL28, CSF2RA, IL4R, SELENOW, DRAP1, MSH6, ADCYAP1, IFNGR1, CXCL8, THEM4, WWP1, COPB2, TMEM214, MYO6, PTMA, TGFBI, TROAP, RAD51, HVCN1, RAB24, CD9, GMPPB, GIMAP7, CD36, SYPL1, ZNF706, XBP1, WNK2, DTYMK, PPP1R1B, TMOD3, CENPK, RPS14, IGFLR1, SEC31A, SCPEP1, SRSF10, FBXW7, EEF2, SLC5A1, CFD, SLC44A1, LITAF, POLH, TSPYL2, IRS2, NANS, RNASEK, SERPINA1, FCMR, RPS27, ADAM15, PDIA6, HNRNPA3, MGLL, DEF8, RBM12B, ARHGEF38, LRCH1, AHNAK, NCLN, SPATS2, PRDX2, CENPW, CTSW, IL32, UBE2J1, KIF2A, ASH1L, SMARCB1, LRP1, PPIB, PLXDC2, ZFP36, CSTB, ATP8A1, CDC16, PLEK, TSPAN1, PLBD1, HEPH, PPP1CA, TMEM263, CNPY3, LCP1, TMC5, ZGRF1, ESRP1, REL, ITGA6, SIRPG, BLVRA, ANP32B, RPL11, RGCC, RRM2, MISP, TRIQK, NKTR, ST6GAL1, GRTP1, SKP1, AK3, MYH9, VIM, ENC1, CHID1, ATOX1, ATXN1, NCOA7, KPNB1, GALNT6, CLDN1, STT3A, TPSB2, EXOC4, SNRPG, CAMK2D, SUGT1, PTPN22, RAB27B, ATAD5, VWA5A, KRT18, AP1S2, CSF1R, EDEM2, SRPRB, VCL, YIF1A, HDAC1, CDK2AP2, ANKRD36C, GRINA, MAL2, RASA2, LENG8, FLOT1, ASS1, SELENOP, DSN1, SON, LAMP2, DACH1, RFC2, ENTPD1, SNRPD1, SPTAN1, CYB5A, FCER2, AIF1, TALDO1, TARP, MGME1, TRIB1, ZWINT, PMEPA1, DUSP16, CRIP1, TACC1, TMEM131L, SLC35B1, RGMB, RNASEH2A, TNFRSF18, CTTN, PSAP, DPEP1, DHX15, SPAG4, SACK1H, SWAP70, CELF2, SOCS3, PRDX3, VDAC3, LIPA, WDR45, NKG7, NFIX, PTBP1, UQCRQ, RPL10, LY96, SEL1L, METAP2, ZFAND5, BCAS4, ENO2, PPP2CA, VPS51, C11orf24, MUC13, TLK1, BANK1, MAML2, CD302, NAGA, H1-10, SPINT1, CTSB, RAB27A, HERC1, STAT3, SERP1, SNRPB, MCM2, DOK2, NEK3, CDC20, NKD1, ACYP1, HNRNPH1, LAMB3, IL1RN, PSMA6, DUT, HSP90B1, SLC7A7, ICAM1, USP1, ARMCX3, UPF3A, GGA2, RPL22, CDCA8, GCSAML, ARHGEF10L, SCML4, STAM, LGALS9, PPM1G, SDC1, ATP5MC3, SND1, SPATS2L, COXFA4L3, KIT, PTGER4, MBNL1, DNPH1, SH2D1A, SMC2, WNK1, RPL41, LSR, LDHB, TUBA1A, TXNDC11, XRCC5, TRA2B, JARID2, LILRA2, TPCN1, CD4, SYNGR2, PFKFB3, CCNF, NR4A3, ITGAL, UBE2G1, SLC39A4, RPL30, STIL, LGALS3, C1orf162, TNFSF10, TCF25, SHCBP1, SLC2A3, NR6A1, CCR10, CCDC18, COMMD6, SHMT2, NSG1, CD48, EPAS1, CD19, MID1, PSMC1, ISG15, LAX1, CYTIP, TYROBP, VPS13B, BARD1, BANF1, KPNA2, GBP5, EAF2, CCR7, AMPD2, CREM, LSM2, LEO1, BLOC1S6, MCM3, ADAM12, MIS18BP1, IDS, CSNK2B, TESC, NUDT1, ARHGEF7, EID1, NDFIP2, ATP6V0A2, ACTB, BCL6, DNAJC1, STX11, CLIC3, HLA-A, CORO1A, ACTG1, TBXAS1, PPFIBP1, NR4A1, CD33, LOC102723407, NBN, KIF22, BCL11B, SCAND1, ID2, STX17, TPST2, NAP1L4, IFITM10, FKBP1A, ATP6AP1, CUX1, FHL2, LNPEP, PTGER2, ATP11A, NAV2, NAAA, GTPBP10, NDC80, SMIM22, TESPA1, CLTA, MT-ATP6, CEMIP, OXNAD1, STN1, LTA4H, TIMP3, FAM174A, CD247, IL18, GMDS, YWHAE, MYO1G, ARL1, RFWD3, PTAFR, PGLS, MAVS, SLC25A27, SLC1A5, EEF1B2, NUP50, LTBR, DSP, RTN3, RPS25, TBX3, SLC12A2, ANXA1, SFN, GABARAP, SF1, UBXN4, NEIL3, LAT, ALOX5, FABP1, TXNIP, CENPF, SELENOK, KLF2, SLC8A1, FGL2, LPCAT2, PPP4C, ADA2, APP, FCGR3A, GRB2, RPS15A, FKBP11, LSM14A, TNFSF8, MRPL51, KLF6, CHEK1, RBBP8, CAB39L, PKIG, WASHC4, FBP1, POU2AF1, BTG2, RIN3, H2AC17, BUB1B, NDUFB3, SRSF7, CCNL2, P4HB, CTBP2, RPL18, PRELID1, C9orf72, IL7R, NLRP3, PARM1, SETX, HNF4A, CHCHD2, UHRF1, CD58, UTRN, SLC39A7, DGKH, LIME1, CBX5, CYB5B, LAP3, CCDC167, USP15, RPL36AL, MBP, DEK, CDKN2C, AKAP13, ASGR1, CCL5, H2BC18, NDUFA2, CD69, DIAPH3, RPS27L, SRI, TPSAB1, SESN1, QSOX1, ACSS2, CKAP2, SLC43A3, HADH, SLC31A2, ARL6IP6, SPATA13, LIMD2, ZYX, HPRT1, SUZ12, KLRC4, MXD1, FUT6, JPT1, CDCA3, CLDN4, DNAJC15, VEGFA, IRAK3, PYCARD, ALS2, ATP5MF, NDUFC1, NDUFB7, PDZK1IP1, SIVA1, SF3A2, PRDX5, MT-ND2, MAP3K20, DCTN3, RPS3A, ARF6, KYNU, BPTF, GFPT1, DEPDC1B, CAP1

Column: 12672_2025_2024_MOESM15_ESM.xlsx-Source_degs-gene
Genes (127): PDE4D, H4C3, ANXA2, CD82, FLNA, S100A11, RPL29, RGS1, SESN1, RPL30, ATF3, PKM, RPL39, ATP5F1E, CTSS, PTPRC, RBPJ, SPOCK2, KLF6, PDE4B, LYZ, RPS25, RPS12, HSPA1A, ITGB2, HSPH1, HLA-DQB1, RPL12, GLUL, NME2, LGALS1, IQGAP1, SOD2, EEF1B2, RNF213, CAPG, SRGN, MT-ND5, RNF149, NFKBIZ, S100A10, FCER1G, RPL36, NAMPT, GPX1, RCSD1, CST3, ENO1, RPL10, SPI1, IFI30, VIM, TNFRSF18, GZMB, HSPA1B, KRT10, MT-ND6, S100A6, TIMP1, SAT1, RPL19, EMP3, CTSD, RPL18A, RPS27, S100A4, CD68, RPS15A, JCHAIN, RPS5, MT2A, CTSC, RPL11, MS4A7, TNFAIP3, DUSP4, HSP90AA1, ITGA4, MACF1, PLIN2, CHCHD10, PSAP, RPL34, TCL1A, GRN, PLEK, RPS3A, RPS13, RPL41, HLA-A, RPL35A, ANXA1, PHLDA1, CTSB, TSPO, TYMP, RPS29, RPL32, MT-CO3, RPL22, RPL5, RPS18, PRF1, RPL24, BATF, MCL1, ITGB1, TPI1, LDHA, LST1, KLRC2, SYNE2, BHLHE40, RPS4X, TNFRSF1B, ATP5F1D, MARCKSL1, RPS21, RPS26, LGALS3, RPL21, AIF1, RPS23, RPL36A, TYROBP, AHNAK, CRIP1

Column: 12672_2025_2024_MOESM15_ESM.xlsx-OS_degs-gene
Genes (11): MCL1, HSPA1B, HSPA1A, AIF1, SESN1, GPX1, TNFAIP3, SOD2, NME2, ANXA1, LDHA

Column: 12672_2025_2024_MOESM15_ESM.xlsx-INF_degs-gene
Genes (8): EMP3, CD82, TNFRSF1B, PDE4B, NAMPT, RGS1, KLF6, TIMP1

Column: 12672_2025_2024_MOESM16_ESM.xlsx-OS_markers-gene
Genes (115): AIF1, MELK, LDHA, FER, RHOB, PCNA, NQO1, MGST1, FOS, PARP1, FABP1, PRDX4, PDK1, NEIL1, HNRNPM, S100A9, TP53INP1, PTGS2, PRDX3, NUDT1, FOXO3, CDK2, HMOX2, ANXA1, PRDX5, HIF1A, GPX4, PRDX6, KLF4, SFPQ, EZH2, JUN, NCF1, PYCR1, ATOX1, TRA2B, CCR7, DHFR, LTC4S, KDM6B, APOE, PRDX2, TPM1, P4HB, SOD2, HSPA1B, MCTP1, GPX2, ALOX5AP, FYN, CFLAR, GSTP1, ALOX5, EEF2, CYBB, DUSP1, TXN, NDUFS8, OGG1, PPIA, BTK, DPEP1, TNFAIP3, HSPB1, PRDX1, PPP1R15B, AKR1C3, HMOX1, ECT2, SLC8A1, RPS3, PPIF, CD36, ARL6IP5, NR4A3, APP, CHCHD2, UCP2, NME2, CASP3, FBXW7, FUT8, KLF2, IPCEF1, PSIP1, CD38, CYBA, OXR1, SIRPA, EPAS1, HSPA1A, SETX, SDC1, PDLIM1, TXNDC17, CCNA2, ATF4, SOD1, SESN1, NONO, FANCD2, ERN1, HNRNPD, NCF2, NCOA7, GSTO1, NET1, ETS1, DAPK1, PARK7, TXNIP, PTGS1, GPX1, NR4A2, MCL1

Column: 12672_2025_2024_MOESM16_ESM.xlsx-INF_markers-gene
Genes (67): NAMPT, TIMP1, LIF, BTG2, PLAUR, CD14, PTAFR, IFNGR2, IL1B, RIPK2, IL10RA, NLRP3, LCP2, IL2RB, CYBB, EREG, EMP3, C5AR1, RGS1, CD69, FPR1, MXD1, CD40, TNFSF10, LDLR, IL7R, CCR7, ICAM1, SLC7A1, TLR2, HBEGF, CD48, RHOG, SELL, AQP9, CDKN1A, CSF3R, BST2, SRI, IRF1, IL18, KCNA3, RNF144B, CD82, CCL5, SLAMF1, LY6E, ADM, SLC31A2, KLF6, TNFRSF1B, AHR, GNA15, IFITM1, NFKBIA, PTGER2, IL4R, PTPRE, CXCL8, CSF1, LYN, ABCA1, LCK, PTGER4, ATP2B1, HIF1A, C3AR1

Column: 12672_2025_2024_MOESM17_ESM.xlsx-cox_res-gene
Genes (9): GPX3, ZNF385A, AOC3, ADAM8, MMP3, ITLN1, FABP4, CNN1, ANGPTL4

Column: 12672_2025_2024_MOESM17_ESM.xlsx-Lasso_res-symbol
Genes (7): ITLN1, ANGPTL4, AOC3, GPX3, MMP3, ADAM8, ZNF385A
